Paper: PMC6029393
Gene lists read by software from the paper's tables and supplementary files (Rummagene). Names were converted to human gene symbols, whatever the organism studied; row order is not kept.

Column: 13148_2018_524_MOESM3_ESM.docx-0-Gene_Symbol
Caption: for each bisulfite reaction. The bisulfite conversion, DNA recovery, and amplification were as described [**3**]  Table S3. List of CpG islands included in the biomarker panel. Table S4. List of primers and probes. (DOCX 41 kb)
Genes (18): ADCY4, AOX1, APC, CXCL14, EPHX3, GFRA2, GSTP1, HEMK1, HOXA7, HOXB5, HOXD10, HOXD9, KIFC2, MOXD1, NEUROG3, NODAL, NSD1, RASSF5

Column: 13148_2018_524_MOESM3_ESM.docx-1-Assay
Genes (15): ADCY4, APC, CXCL14, EPHX3, GFRA2, GSTP1, HOXA7, HOXB5, HOXD10, HOXD9, MOXD1, NEUROG3, NODAL, NSD1, RASSF5

Column: 13148_2018_Article_524.nxml--Marker_or_assay
Caption: performed to compare the methylation of individual markers in DRE and FV DNAs. Table **5**  Paired test of within subject mean difference in methylation of individual markers observed in DRE and FV samples (N = 60)Average methylation# of positive markersADCY4AOX1rcAPC2CXCL14EPHX3KIFC2GFRA2GSTP1HEMK1rcHOXA7HOXB5HOXD10HOXD3aHOXD3bHOXD9MOXD1NEUROG3NODALRASSF5
Genes (16): ADCY4, APC2, CXCL14, EPHX3, GFRA2, GSTP1, HEMK1, HOXA7, HOXB5, HOXD10, HOXD9, KIFC2, MOXD1, NEUROG3, NODAL, RASSF5

Column: 13148_2018_Article_524.nxml--Marker
Genes (15): ADCY4, APC2, CXCL14, EPHX3, GFRA2, GSTP1, HOXA7, HOXB5, HOXD10, HOXD9, KIFC2, MOXD1, NEUROG3, NODAL, RASSF5
